Paper: PMC3873038
Gene lists read by software from the paper's tables and supplementary files (Rummagene). Names were converted to human gene symbols, whatever the organism studied; row order is not kept.

Column: mp2012163a.nxml--Aβ_treated
Caption: observed that of the top eight genes, five were common to the two treatments (**Table 1**)  Aβ and Dkk1 induce a common signalling pathwayEGR1NAB2VCLKLF10TIMP1FOSCCND1CCL20TUBB6RHOQ
Genes (10): ATF6B, BAIAP2, CCND1, EGR1, FOS, HNRNPL, IER2, KLF10, NAB2, THOC3

Column: mp2012163a.nxml--Dkk1_treated
Caption: observed that of the top eight genes, five were common to the two treatments (**Table 1**)  Aβ and Dkk1 induce a common signalling pathwayEGR1NAB2VCLKLF10TIMP1FOSCCND1CCL20TUBB6RHOQ
Genes (10): CCL20, CCND1, EGR1, FOS, KLF10, NAB2, RHOQ, TIMP1, TUBB6, VCL
